Paper: PMC8463275
Source: Rummagene, which extracts columns of genes from supplementary tables. Genes are given as human symbols even where the study used another organism, and not in the table's order.

Column: main.nxml--CDK
Caption: in melanoma, glioblastoma, NSCLC, colorectal, breast, and thyroid cancer60, 61, 62, 63, 64, 65 (**Table 1**)  Synthesis lethality research related to CDKCDK1CDK2CDK1/2CDK4/6CDK7CDK9CDK12
Genes (5): CDK7 CDK1 CDK2 CDK9 CDK12
